Paper: PMC6383609
Source: Rummagene, which extracts columns of genes from supplementary tables. Genes are given as human symbols even where the study used another organism, and not in the table's order.

Column: zjev-8-1578116.nxml--Target_gene
Caption: genes-of-interest were identified as potential targets of one or more A. suum miRNAs (Supplementary **Table 2**)  Predicted targets involved in immunity or inflammation of Ascaris suum micro(mi)RNAs in extracellular vesicles (EVs) or supernatant (>100 reads per million) among de-regulated genes in jejunal mucosa of pigs infected with A. suum, relative to uninfected pigs identified by microarray [11]. Abbreviations: A: Adult Excretory/Secretory (ES) EVs; L3: L3 EVs; L4: L4 EVs; ABF: A. suum body fluid; I: Intestine; S: SupernatantC1QACD80CD86IFNGR1SLA-DOBTLR7XCR1
Genes (6): C1QA CD80 CD86 IFNGR1 TLR7 XCR1
